Gene lists read by software from the paper's tables and supplementary files (Rummagene). Names were converted to human gene symbols, whatever the organism studied; row order is not kept.

Genes (15): AACS, ACOX1, ATG10, ATG16L1, ATG16L2, ELOVL6, ETHE1, FASN, GPAT3, LPL, LRP4, MLXIPL, PCK2, PKLR, RCAN2
Column: Supplementaryfile1.docx-0-Gene

Paper: PMC13572639
